Paper: PMC6276489
Gene lists read by software from the paper's tables and supplementary files (Rummagene). Names were converted to human gene symbols, whatever the organism studied; row order is not kept.

Column: BMRI2018-1496536.nxml--Unnamed_1
Caption: The DR had more DEGs related to the affected pathways when compared with IR. **Table 4**  Differentially expressed genes in the affected pathways. Negative fold change values indicate downregulation in response to poly I:C stimulationIR vs. DRGeneDDX58RNASELTNFSF10IRF7RSAD2TLR4OAS1STAT1DAXXMX1TREX1ZBP1ACVR1BIL1RAPCCL8PTK2BGNB4PAK1IL13RA1ISG15
Genes (5): CYP2C9, ZBP1, S100A12, MS4A8, CSF1
